Paper: PMC8569213
Source: Rummagene, which extracts columns of genes from supplementary tables. Genes are given as human symbols even where the study used another organism, and not in the table's order.

Column: 41467_2021_26415_MOESM4_ESM.xlsx-Sheet1-Unnamed_0
Caption: NanoString data that support the findings of this study are available as Supplementary Data **1**  Supplementary data 1
Genes (737): A2M, ABCB1, ABL1, ADA, ADORA2A, AICDA, AIRE, AKT3, ALCAM, AMBP, ANP32B, ANXA1, APOE, APP, ARG1, ARG2, ATF1, ATF2, ATG10, ATG12, ATG16L1, ATG5, ATG7, ATM, AXL, BAGE, BATF, BAX, BCL10, BCL2, BCL2L1, BCL6, BID, BIRC5, BLK, BLNK, BMI1, BST1, BST2, BTK, BTLA, C1QA, C1QB, C1QBP, C1R, C1S, C2, C3, C3AR1, C4B, C4BPA, C5, C6, C7, C8A, C8B, C8G, C9, CAMP, CARD11, CARD9, CASP1, CASP10, CASP3, CASP8, CCL1, CCL11, CCL13, CCL14, CCL15, CCL16, CCL17, CCL18, CCL19, CCL2, CCL20, CCL21, CCL22, CCL23, CCL24, CCL25, CCL26, CCL27, CCL28, CCL3, CCL3L1, CCL4, CCL5, CCL7, CCL8, CCND3, CCR1, CCR2, CCR3, CCR4, CCR5, CCR6, CCR7, CCR9, CCRL2, CD14, CD160, CD163, CD164, CD180, CD19, CD1A, CD1B, CD1C, CD1D, CD1E, CD2, CD200, CD207, CD209, CD22, CD24, CD244, CD247, CD27, CD274, CD276, CD28, CD33, CD34, CD36, CD37, CD38, CD3D, CD3E, CD3G, CD4, CD40, CD40LG, CD44, CD46, CD47, CD48, CD5, CD53, CD55, CD58, CD59, CD6, CD63, CD68, CD7, CD70, CD74, CD79A, CD79B, CD80, CD81, CD83, CD84, CD86, CD8A, CD8B, CD9, CD96, CD99, CDH1, CDH5, CDK1, CDKN1A, CEACAM1, CEACAM6, CEACAM8, CEBPB, CFB, CFD, CFI, CFP, CHIT1, CHUK, CKLF, CLEC4A, CLEC4C, CLEC5A, CLEC6A, CLEC7A, CLU, CMA1, CMKLR1, COL3A1, COLEC12, CR1, CR2, CREB1, CREB5, CREBBP, CRP, CSF1, CSF1R, CSF2, CSF2RB, CSF3, CSF3R, CT45A1, CTAG1B, CTAGE1, CTCFL, CTLA4, CTNNB1, CTSG, CTSH, CTSL, CTSS, CTSW, CX3CL1, CX3CR1, CXCL1, CXCL10, CXCL11, CXCL12, CXCL13, CXCL14, CXCL16, CXCL2, CXCL3, CXCL5, CXCL6, CXCL8, CXCL9, CXCR1, CXCR2, CXCR3, CXCR4, CXCR5, CXCR6, CYBB, CYFIP2, CYLD, DDX43, DEFB1, DMBT1, DOCK9, DPP4, DUSP4, DUSP6, EBI3, ECSIT, EGR1, EGR2, ELANE, ELK1, ENG, ENTPD1, EOMES, EP300, EPCAM, ETS1, EWSR1, F12, F13A1, F2RL1, FADD, FAS, FCER1A, FCER1G, FCER2, FCGR1A, FCGR2A, FCGR2B, FCGR3A, FEZ1, FLT1, FLT3, FLT3LG, FLT4, FN1, FOS, FOXJ1, FOXP3, FPR2, FUT5, FUT7, FYN, GAGE1, GATA3, GNLY, GPI, GTF3C1, GZMA, GZMB, GZMH, GZMK, GZMM, HAMP, HAVCR2, HCK, HLA-A, HLA-B, HLA-C, HLA-DMA, HLA-DMB, HLA-DOB, HLA-DPA1, HLA-DPB1, HLA-DQA1, HLA-DQB1, HLA-DRA, HLA-DRB3, HLA-DRB4, HLA-E, HLA-G, HMGB1, HRAS, HSD11B1, ICAM1, ICAM2, ICAM3, ICAM4, ICOS, ICOSLG, IDO1, IFI16, IFI27, IFI35, IFIH1, IFIT1, IFIT2, IFITM1, IFITM2, IFNA1, IFNA17, IFNA2, IFNA7, IFNA8, IFNAR1, IFNAR2, IFNB1, IFNG, IFNGR1, IFNL1, IFNL2, IGF1R, IGF2R, IGLL1, IKBKB, IKBKE, IKBKG, IL10, IL10RA, IL11, IL11RA, IL12A, IL12B, IL12RB1, IL12RB2, IL13, IL13RA1, IL13RA2, IL15, IL15RA, IL16, IL17A, IL17B, IL17F, IL17RA, IL17RB, IL18, IL18R1, IL18RAP, IL19, IL1A, IL1B, IL1R1, IL1R2, IL1RAP, IL1RAPL2, IL1RN, IL2, IL21, IL21R, IL22, IL22RA1, IL22RA2, IL23A, IL23R, IL24, IL25, IL26, IL27, IL2RA, IL2RB, IL2RG, IL3, IL32, IL33R, IL34, IL36R, IL3RA, IL4, IL4R, IL5, IL5RA, IL6, IL6R, IL6ST, IL7, IL7R, IL9, ILF3, INPP5D, IRAK1, IRAK2, IRAK4, IRF1, IRF2, IRF3, IRF4, IRF5, IRF7, IRF8, IRGM, ISG15, ISG20, ITCH, ITGA1, ITGA2, ITGA2B, ITGA4, ITGA5, ITGA6, ITGAE, ITGAL, ITGAM, ITGAX, ITGB1, ITGB2, ITGB3, ITGB4, ITK, JAK1, JAK2, JAK3, JAM3, JAML, KDR, KIR3DL1, KIR3DL2, KIR3DL3, KIT, KLRB1, KLRC1, KLRC2, KLRD1, KLRF1, KLRG1, KLRK1, LAG3, LAIR2, LAMP1, LAMP2, LAMP3, LBP, LCK, LCN2, LCP1, LGALS3, LIF, LILRA1, LILRA4, LILRA5, LILRB1, LILRB2, LILRB3, LILRB4, LRIG1, LRP1, LRRN3, LTA, LTB, LTBR, LTF, LTK, LY86, LY9, LY96, LYN, MAF, MAGEA1, MAGEA12, MAGEA3, MAGEA4, MAGEB2, MAGEC1, MAGEC2, MAP2K1, MAP2K2, MAP2K4, MAP3K1, MAP3K5, MAP3K7, MAP4K2, MAPK1, MAPK11, MAPK14, MAPK3, MAPK8, MAPKAPK2, MARCO, MASP1, MASP2, MAVS, MBL2, MCAM, MEF2C, MEFV, MERTK, MFGE8, MICA, MICB, MIF, MME, MNX1, MPPED1, MR1, MRC1, MS4A1, MS4A2, MSR1, MST1R, MUC1, MX1, MYD88, NCAM1, NCF4, NCR1, NCR2, NCR3, NEFL, NFATC1, NFATC2, NFATC3, NFATC4, NFKB1, NFKB2, NFKBIA, NLRC5, NLRP3, NOD1, NOD2, NOS2, NOTCH1, NRP1, NT5E, NUP107, OAS3, OSM, PASD1, PAX5, PBK, PDCD1, PDCD1LG2, PDGFC, PDGFRB, PECAM1, PIK3CD, PIK3CG, PIN1, PLA2G1B, PLA2G6, PLAU, PLAUR, PMCH, PNMA1, POLR1G, POU2AF1, POU2F2, PPARG, PPBP, PRAME, PRF1, PRG2, PRKCD, PRKCE, PRM1, PSEN1, PSEN2, PSMB10, PSMB7, PSMB8, PSMB9, PSMD7, PTGDR2, PTGS2, PTPRC, PVR, PYCARD, RAG1, REL, RELA, RELB, REPS1, RIGI, RIPK2, ROPN1, RORA, RORC, RPS6, RRAD, RUNX1, RUNX3, S100A12, S100A7, S100A8, S100B, SAA1, SBNO2, SELE, SELL, SELPLG, SEMG1, SERPINB2, SERPING1, SH2B2, SH2D1A, SH2D1B, SIGIRR, SIGLEC1, SLAMF1, SLAMF6, SLAMF7, SLC11A1, SMAD2, SMAD3, SMPD3, SOCS1, SOX2, SPA17, SPACA3, SPANXB1, SPINK5, SPN, SPO11, SPP1, SSX1, SSX4, ST6GAL1, STAT1, STAT2, STAT3, STAT4, STAT5B, STAT6, SYCP1, SYK, SYT17, TAB1, TAL1, TANK, TAP1, TAP2, TAPBP, TARP, TBK1, TBX21, TCF7, TFE3, TFEB, TFRC, TGFB1, TGFB2, THBD, THBS1, THY1, TICAM1, TICAM2, TIGIT, TIRAP, TLR1, TLR10, TLR2, TLR3, TLR4, TLR5, TLR6, TLR7, TLR8, TLR9, TMEFF2, TNF, TNFAIP3, TNFRSF10B, TNFRSF10C, TNFRSF11A, TNFRSF11B, TNFRSF12A, TNFRSF13B, TNFRSF13C, TNFRSF14, TNFRSF17, TNFRSF18, TNFRSF1A, TNFRSF1B, TNFRSF4, TNFRSF8, TNFRSF9, TNFSF10, TNFSF11, TNFSF12, TNFSF13, TNFSF13B, TNFSF14, TNFSF15, TNFSF18, TNFSF4, TNFSF8, TNFSF9, TOLLIP, TP53, TPSAB1, TPTE, TRAF2, TRAF3, TRAF6, TREM1, TREM2, TTK, TXK, TXNIP, TYK2, UBC, ULBP2, USP9Y, VCAM1, VEGFA, VEGFC, VSIR, WNT1, XCL2, XCR1, YTHDF2, ZAP70, ZNF205

Column: 41467_2021_26415_MOESM6_ESM.xlsx-Fig_3a-Differential_expression_Log2_Fold_change_of_genes_between_mccRCC_and_mnccRCC_samples
Genes (736): A2M, ABCB1, ABL1, ADA, ADORA2A, AICDA, AIRE, AKT3, ALCAM, AMBP, ANP32B, ANXA1, APOE, APP, ARG1, ARG2, ATF1, ATF2, ATG10, ATG12, ATG16L1, ATG5, ATG7, ATM, AXL, BAGE, BATF, BAX, BCL10, BCL2, BCL2L1, BCL6, BID, BIRC5, BLK, BLNK, BMI1, BST1, BST2, BTK, BTLA, C1QA, C1QB, C1QBP, C1R, C1S, C2, C3, C3AR1, C4B, C4BPA, C5, C6, C7, C8A, C8B, C8G, C9, CAMP, CARD11, CARD9, CASP1, CASP10, CASP3, CASP8, CCL1, CCL11, CCL13, CCL14, CCL15, CCL16, CCL17, CCL18, CCL19, CCL2, CCL20, CCL21, CCL22, CCL23, CCL24, CCL25, CCL26, CCL27, CCL28, CCL3, CCL3L1, CCL4, CCL5, CCL7, CCL8, CCND3, CCR1, CCR2, CCR3, CCR4, CCR5, CCR6, CCR7, CCR9, CCRL2, CD14, CD160, CD163, CD164, CD180, CD19, CD1A, CD1B, CD1C, CD1D, CD1E, CD2, CD200, CD207, CD209, CD22, CD24, CD244, CD247, CD27, CD274, CD276, CD28, CD33, CD34, CD36, CD37, CD38, CD3D, CD3E, CD3G, CD4, CD40, CD40LG, CD44, CD46, CD47, CD48, CD5, CD53, CD55, CD58, CD59, CD6, CD63, CD68, CD7, CD70, CD74, CD79A, CD79B, CD80, CD81, CD83, CD84, CD86, CD8A, CD8B, CD9, CD96, CD99, CDH1, CDH5, CDK1, CDKN1A, CEACAM1, CEACAM6, CEACAM8, CEBPB, CFB, CFD, CFI, CFP, CHIT1, CHUK, CKLF, CLEC4A, CLEC4C, CLEC5A, CLEC6A, CLEC7A, CLU, CMA1, CMKLR1, COL3A1, COLEC12, CR1, CR2, CREB1, CREB5, CREBBP, CRP, CSF1, CSF1R, CSF2, CSF2RB, CSF3, CSF3R, CT45A1, CTAG1B, CTAGE1, CTCFL, CTLA4, CTSG, CTSH, CTSL, CTSS, CTSW, CX3CL1, CX3CR1, CXCL1, CXCL10, CXCL11, CXCL12, CXCL13, CXCL14, CXCL16, CXCL2, CXCL3, CXCL5, CXCL6, CXCL8, CXCL9, CXCR1, CXCR2, CXCR3, CXCR4, CXCR5, CXCR6, CYBB, CYFIP2, CYLD, DDX43, DEFB1, DMBT1, DOCK9, DPP4, DUSP4, DUSP6, EBI3, ECSIT, EGR1, EGR2, ELANE, ELK1, ENG, ENTPD1, EOMES, EP300, EPCAM, ETS1, EWSR1, F12, F13A1, F2RL1, FADD, FAS, FCER1A, FCER1G, FCER2, FCGR1A, FCGR2A, FCGR2B, FCGR3A, FEZ1, FLT1, FLT3, FLT3LG, FLT4, FN1, FOS, FOXJ1, FOXP3, FPR2, FUT5, FUT7, FYN, GAGE1, GATA3, GNLY, GPI, GTF3C1, GZMA, GZMB, GZMH, GZMK, GZMM, HAMP, HAVCR2, HCK, HLA-A, HLA-B, HLA-C, HLA-DMA, HLA-DMB, HLA-DOB, HLA-DPA1, HLA-DPB1, HLA-DQA1, HLA-DQB1, HLA-DRA, HLA-DRB3, HLA-DRB4, HLA-E, HLA-G, HMGB1, HRAS, HSD11B1, ICAM1, ICAM2, ICAM3, ICAM4, ICOS, ICOSLG, IDO1, IFI16, IFI27, IFI35, IFIH1, IFIT1, IFIT2, IFITM1, IFITM2, IFNA1, IFNA17, IFNA2, IFNA7, IFNA8, IFNAR1, IFNAR2, IFNB1, IFNG, IFNGR1, IFNL1, IFNL2, IGF1R, IGF2R, IGLL1, IKBKB, IKBKE, IKBKG, IL10, IL10RA, IL11, IL11RA, IL12A, IL12B, IL12RB1, IL12RB2, IL13, IL13RA1, IL13RA2, IL15, IL15RA, IL16, IL17A, IL17B, IL17F, IL17RA, IL17RB, IL18, IL18R1, IL18RAP, IL19, IL1A, IL1B, IL1R1, IL1R2, IL1RAP, IL1RAPL2, IL1RN, IL2, IL21, IL21R, IL22, IL22RA1, IL22RA2, IL23A, IL23R, IL24, IL25, IL26, IL27, IL2RA, IL2RB, IL2RG, IL3, IL32, IL33R, IL34, IL36R, IL3RA, IL4, IL4R, IL5, IL5RA, IL6, IL6R, IL6ST, IL7, IL7R, IL9, ILF3, INPP5D, IRAK1, IRAK2, IRAK4, IRF1, IRF2, IRF3, IRF4, IRF5, IRF7, IRF8, IRGM, ISG15, ISG20, ITCH, ITGA1, ITGA2, ITGA2B, ITGA4, ITGA5, ITGA6, ITGAE, ITGAL, ITGAM, ITGAX, ITGB1, ITGB2, ITGB3, ITGB4, ITK, JAK1, JAK2, JAK3, JAM3, JAML, KDR, KIR3DL1, KIR3DL2, KIR3DL3, KIT, KLRB1, KLRC1, KLRC2, KLRD1, KLRF1, KLRG1, KLRK1, LAG3, LAIR2, LAMP1, LAMP2, LAMP3, LBP, LCK, LCN2, LCP1, LGALS3, LIF, LILRA1, LILRA4, LILRA5, LILRB1, LILRB2, LILRB3, LILRB4, LRIG1, LRP1, LRRN3, LTA, LTB, LTBR, LTF, LTK, LY86, LY9, LY96, LYN, MAF, MAGEA1, MAGEA12, MAGEA3, MAGEA4, MAGEB2, MAGEC1, MAGEC2, MAP2K1, MAP2K2, MAP2K4, MAP3K1, MAP3K5, MAP3K7, MAP4K2, MAPK1, MAPK11, MAPK14, MAPK3, MAPK8, MAPKAPK2, MARCO, MASP1, MASP2, MAVS, MBL2, MCAM, MEF2C, MEFV, MERTK, MFGE8, MICA, MICB, MIF, MME, MNX1, MPPED1, MR1, MRC1, MS4A1, MS4A2, MSR1, MST1R, MUC1, MX1, MYD88, NCAM1, NCF4, NCR1, NCR2, NCR3, NEFL, NFATC1, NFATC2, NFATC3, NFATC4, NFKB1, NFKB2, NFKBIA, NLRC5, NLRP3, NOD1, NOD2, NOS2, NOTCH1, NRP1, NT5E, NUP107, OAS3, OSM, PASD1, PAX5, PBK, PDCD1, PDCD1LG2, PDGFC, PDGFRB, PECAM1, PIK3CD, PIK3CG, PIN1, PLA2G1B, PLA2G6, PLAU, PLAUR, PMCH, PNMA1, POLR1G, POU2AF1, POU2F2, PPARG, PPBP, PRAME, PRF1, PRG2, PRKCD, PRKCE, PRM1, PSEN1, PSEN2, PSMB10, PSMB7, PSMB8, PSMB9, PSMD7, PTGDR2, PTGS2, PTPRC, PVR, PYCARD, RAG1, REL, RELA, RELB, REPS1, RIGI, RIPK2, ROPN1, RORA, RORC, RPS6, RRAD, RUNX1, RUNX3, S100A12, S100A7, S100A8, S100B, SAA1, SBNO2, SELE, SELL, SELPLG, SEMG1, SERPINB2, SERPING1, SH2B2, SH2D1A, SH2D1B, SIGIRR, SIGLEC1, SLAMF1, SLAMF6, SLAMF7, SLC11A1, SMAD2, SMAD3, SMPD3, SOCS1, SOX2, SPA17, SPACA3, SPANXB1, SPINK5, SPN, SPO11, SPP1, SSX1, SSX4, ST6GAL1, STAT1, STAT2, STAT3, STAT4, STAT5B, STAT6, SYCP1, SYK, SYT17, TAB1, TAL1, TANK, TAP1, TAP2, TAPBP, TARP, TBK1, TBX21, TCF7, TFE3, TFEB, TFRC, TGFB1, TGFB2, THBD, THBS1, THY1, TICAM1, TICAM2, TIGIT, TIRAP, TLR1, TLR10, TLR2, TLR3, TLR4, TLR5, TLR6, TLR7, TLR8, TLR9, TMEFF2, TNF, TNFAIP3, TNFRSF10B, TNFRSF10C, TNFRSF11A, TNFRSF11B, TNFRSF12A, TNFRSF13B, TNFRSF13C, TNFRSF14, TNFRSF17, TNFRSF18, TNFRSF1A, TNFRSF1B, TNFRSF4, TNFRSF8, TNFRSF9, TNFSF10, TNFSF11, TNFSF12, TNFSF13, TNFSF13B, TNFSF14, TNFSF15, TNFSF18, TNFSF4, TNFSF8, TNFSF9, TOLLIP, TP53, TPSAB1, TPTE, TRAF2, TRAF3, TRAF6, TREM1, TREM2, TTK, TXK, TXNIP, TYK2, UBC, ULBP2, USP9Y, VCAM1, VEGFA, VEGFC, VSIR, WNT1, XCL2, XCR1, YTHDF2, ZAP70, ZNF205
